Paper: PMC11648652
Source: Rummagene, which extracts columns of genes from supplementary tables. Genes are given as human symbols even where the study used another organism, and not in the table's order.

Column: pnas.2408114121.sd02.xlsx-6_RNAseq_UP-geneID
Genes (10): NUDT6 RTL1 CFAP53 MAP1B ARK2C FAM53A DOCK2 ZNF711 OSBP2 KLF9

Column: pnas.2408114121.sd03.xlsx-2_Proteomics_data-Gene_names
Genes (873): MRPL13 MRPL21 GAPDH HNRNPUL1 MYO1E TMEM109 ACADVL AIFM1 SSR1 RPL30 SRSF3 GRSF1 FAT1 PUM1 IFRD1 PTCD3 FUBP1 TPP2 ATP5PO PSMD4 TIMM50 RPL22L1 ITGA6 HSPD1 PRDX5 FXR1 KHSRP RPS8 PYCR2 RPS2 PCM1 TMPRSS7 DDX6 LAMTOR1 CAPZA1 TACSTD2 ANXA11 TRA2B KIF2A PDLIM7 RBM14 S100A8 CTTN RPF2 AGO1 RPL13A HSD17B12 DDX1 MRPS18A MRPS17 PRKDC PARP1 TRIM28 LARP4B RPL28 CTSD RPS4X DNAJC10 PES1 ARF4 NDUFS1 RRBP1 PAIP1 LAMB3 BAIAP2 MRPS27 RPS16 ACTG1 MRPS23 IGF2R FSCN1 MT-CO2 HSD17B10 C3 PSMA2 SF3B1 NOP9 RAB10 EMC1 PSMB6 GIPC1 CMAS CCT3 CAPZA2 ERLIN1 EXOSC7 HDLBP CDC42 RPS9 SLC25A6 ALDH3A2 CAV1 MOV10 RPL34 PSMA5 DARS1 ERMP1 RACK1 RPL8 RPL17 TARDBP MRPL4 COPB2 RPL36 MRPS7 MRM1 DNAJA1 NONO ASPH MRPS21 RAB7A MYO6 RPS23 MIEF1 RNPS1 YWHAQ DNAJB1 HNRNPDL SSR3 CCDC9B SNRPD1 BAIAP2L1 ARCN1 ATXN2 RPL10A ATP5PB PHGDH ILF2 RPLP2 ACOT9 MRPL18 YWHAB MRPS16 EIF3G LBR DNAJC13 TUBB TGM2 COLGALT1 DAP3 SKIC3 SCFD1 VCP RPL37A GYS1 PCBP1 RPL24 LRRK2 SEC61G SLC3A2 HNRNPA0 CNIH4 FNDC3B TRAM1 RPS27L MRPL10 FUBP3 PUM2 LAMA5 CALR RPS24 ABCA10 RTRAF MGST1 TOMM40 SRP68 SEC24C SERPINE1 EMD CAVIN2 SNRNP70 GSTP1 DDRGK1 LIG3 DYNC1H1 UFM1 RPL23A LSG1 UQCRC2 RTN4 CAPRIN1 JUP SPCS3 CANX YWHAG MYL6 PSMD3 TAGLN2 RPLP1 RBMX MVP SDCBP MAPRE1 ATP1B1 RBBP4 TRMT6 XRN1 TOMM22 SYNCRIP EXOSC2 KARS1 MRPS5 CSNK1A1 DDX5 GYG1 MRPL20 STT3A ARPC2 MRPL24 MRPL1 APOBEC3G MRPL43 EXOSC4 DNAH8 RPS17 RTCB PYM1 HNRNPH1 PSMC4 MAGOH TUFM EEF1E1 ATP1A1 RPL7 YTHDF3 PSMB1 PSMC1 TUBB4B TBL2 MYH10 AGO2 APOBEC3F SLC35A4 LDHA ANXA1 PSMB3 C1QBP SF3B2 LAMC2 MRPL14 CFL1 MAGOHB TOR1AIP1 OXSR1 SEPTIN7 EMC2 BCAP31 ARPC4 PKM RPL35 TMED9 SEC23A MICU2 SUMO1 LAMP1 CYFIP2 CAVIN3 PTBP1 TRIM25 CLIC1 CLEC4F GNAI2 VDAC2 MRPS15 PHB2 S100A11 SSB CCDC9 SRPRA NT5E DDX21 STAU2 SNRNP200 PLOD3 ERLIN2 SURF4 BRI3BP HELZ EEF1D MRPS31 AP3D1 PPIB DRG1 EPHA2 WARS2 MYCBP2 CKAP4 PSMC5 HNRNPU PPIA SGPL1 SMN1 MYADM CTNND1 AKAP13 P3H1 MACF1 CS MRPL39 HSPE1 GNL2 RPL18 PSMB2 PSPC1 RBM39 IGF2BP2 XRCC5 ATP2A2 BUB3 LAMC1 HSPA8 ITGA2 MSI2 CCT4 PSMD13 CTSZ SNU13 ATP5MG DDX17 PSMD2 CSDE1 CDC27 PCNX3 U2AF2 TSLIG3A KPNA2 SLC25A11 RPS15A MRTO4 DERA SLC25A5 TUBB3 ITGAV SEC63 RARS1 EIF2S1 PSMD11 DAZAP1 AHNAK RPS15 ITGB4 USP10 GTPBP10 STOML2 SEC16A MRPL3 RPSA TCP1 PLEC NAP1L1 TRMT10C NCBP1 MYOF MRPS24 YWHAE RPL13 EIF3L EIF2S2 MRPS26 PURA RPL4 RPL35A SHFL MYO1B BAG2 SRSF1 KPNB1 FTH1 MRPL11 EIF4G3 EDF1 P4HB CCT8 EMC4 FAR2 PSMC6 SQOR TGFBI YBX1 EXOSC3 ECH1 LGALS3BP CNOT2 PDCD6IP ATP5F1C CKMT1A PEG10 CTNNA1 ACTB MRPL28 NUFIP2 TMED10 EIF4A3 MTA2 TUBA4A EIF3M LARP1 ITGA3 MRPS11 NDUFS3 ATXN2L RPL5 RPL22 RPS28 AIMP1 ATL3 TECR CWC22 SNRPF GALNT3 MYO1D VDAC3 AP3B1 LSM14B EIF3F GNL3 MRPL33 RRS1 SUPT16H PDIA6 EBNA1BP2 VAPA RPL10 PDIA3 MRPL9 YTHDF1 FN1 UFL1 CAPNS1 PCBP2 NOP2 MRPS2 BSG HSD17B4 POP1 RFC1 NIFK PHB1 RPL38 CNOT10 PSMD6 RPL9 DDX41 ANXA5 MALSU1 FUS EMC8 NCEH1 MCRIP1 PDIA4 S100A16 VARS1 CCT2 NHP2 LMNA RPS29 TUBGCP3 SLC1A5 PABPC4 TRA2A CHGB RBM8A PKP3 HNRNPD DNAJB11 LARP4 VASP BANF1 APEX1 FXR2 EEF1G EIF6 SSRP1 NDUFV2 AIMP2 PLP2 ARL8B RRP12 ENDOD1 PLOD1 HSP90AB1 LLPH TOP1 RPL19 MRPL46 SNRPD3 PSMD1 SF3B3 MRPL37 RUVBL2 VDAC1 KRR1 TERT ACTN4 LSM12 DHX15 EMC3 LACTB HNRNPA2B1 GEMIN4 MRPS14 MRPL55 SRSF5 PRRC2A ACIN1 MRPS25 DHX36 MRPL2 TJP2 IFI16 NAT10 SRRT FAM120A DHX30 SNRPA1 SPATS2L GTF2F1 EIF4G2 STOM GADD45GIP1 SEPTIN9 SSBP1 NDUFV1 CCT5 G3BP2 MRPL50 SPTAN1 CTSA MTDH DUSP12 SRPRB IKBIP PDP2 SRP72 ZW10 MRPS9 RPL14 ZNF622 NOB1 MRPS30 MRPS34 EIF3I NOP56 PARP4 IQGAP1 EIF3B MYL12B LASP1 RPL21 FLNA SSR4 TMEM33 SERBP1 ARPC3 TUBB6 RAB11FIP1 ATP5F1D RPS19 RSL24D1 IGF2BP3 LUC7L2 MRPL22 RFC5 SART1 CAVIN1 CAP1 MRPL32 CTNNB1 RPS14 EIF3D KTN1 HNRNPK HADHB SCAMP3 RPL7A MRPS18B RPL27 STAU1 MRPL17 SERPINE2 S100P GFPT1 SLC75A1 GPRC5A RPS11 KIF14 GANAB SEC23B TFG GIGYF2 SRSF7 RPL18A MYO5A PRPF19 AGO3 RNH1 MTHFD1L ARL6IP5 CD44 SRPK1 ATP1B3 PSMA6 MRPL38 RPL6 EEF2 PLAT MRE11 CNOT7 MRPL44 POGLUT1 NDUFA9 SNX9 PPDPFL ZC3HAV1 DDOST DDB1 CLINT1 MRPL54 HACD3 PRDX6 RPL15 EDC4 MRPL23 SNRPD2 EIF3H SLC25A3 SEC22B SYPL1 NUDT21 RUVBL1 TCERG1 MLEC MRPL40 RPL29 COXFA4L3 PYGB RPS6 ESYT1 RPL12 MRPS35 GOT2 ZC3H15 SNRNP40 EIF3A EEF1B2 NSUN2 EWSR1 MRPL45 GLB1 VIM ATP5PD CAPN1 MRPL47 CALM1 RPS18 MRPL19 DDX20 HNRNPF NMD3 TUBA1C TMEM43 PTGES LAMB1 RPS27 UBAP2 CNOT3 RBM43 MYO1C CNOT9 CPSF7 H4C1 ALYREF TOP2B MRPL35 TSR1 SERPINH1 RPS21 RPL11 PPP1CA RPS3 COL17A1 APMAP SART3 CAV2 HSPB1 SEC61B GTPBP4 PRDX1 TGOLN2 LAMA3 STARD9 NPM3 SAMD9 MRPL48 ILF3 PFN1 TEP1 MMP1 CAPZB ITGB1 MRPS10 MRPL41 CCT6A ITPR3 SEC31A ZCCHC3 YWHAZ HNRNPA3 RPN1 MTERF3 SEC13 MRPL58 RBBP7 PDCD6 RSL1D1 DAD1 RBMS2 RALY RPS13 PSMC2 MRPS28 PRPF40A EIF3K LRP1 SRP14 MARK2 HNRNPM UBA1 RBM28 PTCD1 CCT7 SHMT2 UPF1 MRPL42 SLC2A1 PTGES2 HNRNPH2 TMED4 TOLLIP HSP90B1 IARS1 PLCB3 DDX42 SUB1 PA2G4 MRPS22 RPL32 ACTR3 PSMD14 UBTF MATR3 WDR11 DLST PABPC1 FTL ATP5F1A MRPL53 MYH14 SPTBN1 DLAT SFPQ OCIAD2 MRPL15 CYB5R3 ACTR2 PUM3 EFTUD2 CLTC EIF4E NOP16 MRPL12 NOP58 RAB1A SNRPE FHOD1 OGDH MKRN2 CIRBP HNRNPR CDH1 PRMT1 CASC3 ALDH1A3 BYSL EIF4E2 CHP1 DECR1 RAN MOGS ESRP1 UBAP2L SLC16A3 RBM3 RPN2 MAP3K20 BRIX1 YTHDF2 FBL FLNB RAB14 RFC4 HNRNPL NPM1 SKIC8 ASCC3 HSPA9 GSN HADHA MYH9 ATP5F1B MRPL27 ANXA4 RPS5 SKIC2 EIF4G1 YBX3 LRRC59 RPS3A COPA TUBB4A PRRC2C RPL3 RPS20 RPS12 P4HA1 LEMD2 FMR1 HSPA5 SEC61A1 NACA GRWD1 RPL31 XRCC6 MRPL16 PNO1 RPS25 ITGB6 NUCLEOLIN LARS1 RPL27A ETHE1 PSMC3 G3BP1 RPL7L1 ATP5MF SLC38A2 DHX9 HSP90AA1 BTF3 CAD STRAP MRPS33 TLN1 MRPL49 EPRS1 RPL23 CNOT1 LRPPRC GPD2 EIF3E HDGF TMOD3 DNAJA2 KHDRBS1 ELAVL1 RFC2 SLC7A5 DLD TFRC PRPF8 RPS7 RBM47 DNAJA3

Column: pnas.2408114121.sd03.xlsx-3_FC_adjPval_Mean_NormIBAQ-Gene_names
Genes (895): LMNA MYL6 RPL27 RPS28 RPN1 SLC1A5 RBM43 MRPL35 LRRC59 EDC4 BSG MRPL43 NOP16 IKBIP ELAVL2 ACTN4 MRPS33 SEC61G CAPNS1 ESYT1 PSMD4 RSL24D1 PSMC4 PTGES MRPS14 DDB1 MRTO4 CLIC1 KHSRP NUCLEOLIN AIMP2 MRPS25 TJP2 MT-CO2 G3BP1 RPL34 ARPC2 NSUN2 SEC24C ACTG1 FHOD1 PCM1 PKM SRRT TERT PABPC4 EIF3M VCP BYSL HSP90B1 COL17A1 KTN1 FXR1 RPL24 PSMA6 EIF3I DHX36 PCNX3 CSNK1A1 PDCD6IP MRPL23 NDUFV1 RAB11FIP1 GAPDH ARF4 XRN1 GOT2 GNB1 LAMB3 ANXA4 RPS5 VIM DNAJB1 RPS21 CNOT10 CAV1 NDUFS1 MRPL22 RPL10A RPL38 RPS3 EMD RBM47 FTL FBL SUPT16H GRSF1 RPS6 GALNT3 FSCN1 RPS15A CCT2 JUP PRKDC RFC5 FMR1 RAB10 MALSU1 RPS20 COPA CWC22 RPL8 MRPL42 ALYREF BRIX1 EIF3B RPL10 HNRNPD HNRNPA3 GNL2 HSPA9 SYNCRIP MYO1B SNX9 DHX15 DLD GNAI2 LARP4B FNDC3B EIF3G MRPS23 EPHA2 TFG UBTF MYO1E EEF1B2 CAVIN3 PUM2 PSMD2 MAGOH EMC8 TMEM43 ERLIN2 HSP90AA1 SKIC8 COPB2 MRM1 MRPL2 CD44 DHX30 ATP5PD YWHAQ TOR1AIP1 SLC25A5 MTA2 XRCC6 STAU2 ACTR2 UFL1 TUBB4A RPL22 GRWD1 NOP9 ZNF622 PURA RFC4 MRE11 PSMB1 LRRK2 MRPL16 APMAP SUMO1 DARS1 MARK2 SUB1 TRA2B SART3 RBM8A MRPL4 CKMT1A IGF2BP2 S100A11 MRPL28 PTBP1 PSPC1 FUBP3 RPN2 C3 MVP MRPL10 TACSTD2 EIF3K PTCD1 BANF1 IFRD1 VDAC1 ANKRD17 POGLUT1 EXOSC4 HSPA8 DNAJA1 PYGB PTCD3 MRPS16 DDX5 TIMM50 RPS7 RALY S100A16 EXOSC2 HACD3 AP3D1 TECR LAMC1 DNAJC13 CNOT3 EXOSC7 ZC3HAV1 HSD17B12 EIF3E MRPL18 PTGES2 PCBP1 HNRNPC GANAB SQOR STARD9 TEP1 POP1 CAVIN1 CCT6A ATP5F1D TPP2 HNRNPH2 GEMIN4 PRPF40A CNOT1 NT5E CTSZ OGDH TUBA1C RPLP1 BAIAP2L1 MRPS2 RBM28 ITGB1 ARL8B ATXN2 ABCA10 RUVBL1 RPS27L RAB2A CDC42 RPL32 SNRNP200 SLC25A6 DDX3X EIF3C ANXA2 MRPL48 CAV2 MRPL1 HSD17B4 GSN CCDC9 RACK1 PDLIM7 RPS18 RAB6A ATP5PO HNRNPL TOP2B RPS23 RPS16 HNRNPH1 RBBP4 EEF1G RPL31 ITGA6 RPS15 MRPL15 DNAJA2 TARDBP PLCB3 MRPS10 RBM39 FAM120A AGO1 RPS9 RBMX TOP1 PYCR2 KPNB1 MRPL50 SRPRA MRPL24 TMEM109 LSM14B PAIP1 MYO6 MRPL45 LARS1 TSLIG3A MRPL11 MRPL27 P3H1 U2AF2 PSMD1 GIPC1 BCAP31 EPRS1 PCBP2 SRPRB DLAT SFPQ PDIA6 LLPH FXR2 FUBP1 SLC7A5 PHB2 PRMT1 AGO3 RPL18A MRPL19 RAB1B NOP2 VASP LAMB1 RRP12 PRPF19 MKRN1 SERPINE1 ATL3 PHGDH SNRPD2 NACA CFL1 IFI16 MRPS22 RPL13 DDOST ARPC3 MTDH H4C1 ACADVL MYH14 MOV10 PDP2 STRAP EIF3H SRSF7 YTHDF2 APOBEC3G RPS29 NUDT21 MRPS31 RPL29 VDAC3 SERPINE2 EEF2 SAMD9 ILF3 EIF4G2 LAMTOR1 SEC13 GIGYF2 RNH1 HSPA5 SYPL1 APOBEC3F MRPS34 SF3B2 RTN4 CLTC EMC2 PSMA5 RPS26 CPSF7 PABPC1 CDC27 DNAH8 PRRC2A AP2B1 STT3A PSMC1 UPF1 EEF1D MRPS17 LIG3 MOGS CCT8 PSMC3 ETHE1 GLB1 LRPPRC DDX41 RPS12 CAPZA2 NOB1 DNAJC10 MRPS26 HNRNPDL EMC3 STAU1 SSR1 RPS27A SART1 ALDH1A3 PKP3 CCT5 LGALS3BP G3BP2 RSL1D1 CNOT7 SNRNP40 COLGALT1 RPS2 EIF4E2 SGPL1 BRI3BP CLEC4F HELZ DERA CASC3 ATP5F1A TOMM22 FN1 DDX6 PRRC2C C1QBP RPL11 MTERF3 LSM12 RTCB AGO2 MRPL9 DLST HNRNPK MRPL39 UBAP2L PSMB6 SSR3 RAB1A MYADM AHNAK BAIAP2 CTSD RPL36 CAPN1 MRPS35 ANXA11 SERBP1 ACTR3 TBL2 CNIH4 YWHAZ PUM1 DDX20 RPLP0 GYS1 MRPL37 GLUD1 MRPL3 YBX3 CDH1 CTNNB1 TCERG1 DYNC1H1 NCEH1 MAP3K20 RPL9 DAZAP1 MRPS7 DDX42 ATP2A2 MTHFD1L SF3B3 HSPE1 MRPS27 RPL7 NONO SRPK1 SKIC2 ATP5MF WARS2 PRDX1 SRSF1 RPS25 MRPL33 SLC2A1 MICU2 PSMD3 EEF1E1 HDLBP USP10 ITGA2 MRPL32 EIF2S1 NIFK PSMA2 EIF3A SRP14 MRPL40 IQGAP1 MACF1 RBMS1 TGOLN2 PES1 TRAM1 GTF2F1 CKAP4 RPS10 EIF6 PLOD1 UQCRC2 ELAVL1 NPM3 GPD2 GADD45GIP1 RFC2 ARPC4 PPIA SNRPD1 CAPRIN1 RPL7L1 ATP1A1 AKAP13 SCFD1 STOM RPS14 RRBP1 RPSA LASP1 TUBB HSP90AB1 RTRAF ARL6IP5 RAB5C VDAC2 ILF2 PPP1CA EIF4A3 MRPS21 UFM1 RPL28 TMOD3 CTSA HMGB1 ACTB SLC25A3 BUB3 CALR FLNA RPL37A CAD SNRPF TMEM33 CYFIP2 ATP1B1 RPS13 AIFM1 TUBB4B PRDX5 LSG1 SSBP1 LAMA3 LARP4 TFRC FTH1 GFPT1 TGFBI NDUFV2 YBX1 RAN RPL26L1 GYG1 SLC38A2 HDGF MLEC OXSR1 GTPBP10 EXOSC3 RPL23A RBM3 RBBP7 ASPH ATP1B3 RAB14 SRSF3 TSR1 PSMD14 MATR3 UBAP2 HNRNPM RPL7A SLC16A3 ECH1 ITPR3 RPL17 EMC4 RPLP2 PSMC6 MRPL47 MSN CTNND1 RPL14 DNAJB11 EDF1 PSMC5 ARCN1 BTF3 SEC23B PHB1 P4HA1 HNRNPA0 HNRNPR TUBA4A PA2G4 SPTAN1 AIMP1 CNOT9 MRPL21 ERMP1 TMED4 VAPA PUM3 NMD3 SRSF5 TRIM25 SURF4 SEC23A SSRP1 CTTN ZW10 DRG1 EIF2S3 GSTP1 LAMC2 CNOT2 GTPBP4 GNL3 ERLIN1 TGM2 SHFL FLNB PSMD6 RPS24 DDRGK1 MYCBP2 MRPS9 SKIC3 SSR4 SNRPA1 CALM1 PSMB2 HADHB OCIAD2 DAP3 TMED9 SDCBP RPL19 SLC25A11 PEG10 MRPL38 MYOF ATP5F1C PDCD6 PARP1 IGF2BP3 BAG2 RPS4X PFN1 DHX9 RNPS1 LRP1 RPL18 SNRNP70 MRPL55 SEC31A EWSR1 MRPL12 MYO1D RPL12 SLC3A2 CAP1 SPTBN1 ATP5MG CCT4 PSMB3 EBNA1BP2 HNRNPUL1 CAPZA1 PYM1 SRP72 MRPL13 YTHDF1 ANXA1 YWHAE SNRPD3 EIF3F KHDRBS1 LDHA TRA2A S100P MRPL58 SEC61B MYO1C MRPS28 NDUFA9 RPL30 KPNA2 TLN1 DNAJA3 EIF3D MRPS18A RPS3A YWHAB SCAMP3 TCP1 CSDE1 PSMD13 AP3B1 XRCC5 EIF2S2 RPS19 S100A8 RAB7A LUC7L2 CLINT1 DECR1 SRP68 ITGA3 MYH10 EIF3L HADHA CMAS MAGOHB HNRNPU NPM1 ASCC3 YWHAG NAP1L1 NOP58 RPL27A RBMS2 RPL22L1 WDR11 MCRIP1 HSPB1 KIF2A KRR1 TRMT6 PARP4 RPS11 ENDOD1 PRDX6 RPL6 IARS1 RPL4 VARS1 MIEF1 RFC1 MYH9 RUVBL2 DAD1 RPL3 ZCCHC3 TAGLN2 CCDC9B EIF4A1 LBR PICALM NCBP1 NHP2 TUBGCP3 RPS27 PLAT NOP56 KARS1 ACOT9 ACIN1 PSMD11 MGST1 MRPL41 PDIA4 MRPS24 RPL23 RARS1 PSMC2 RPL21 DDX1 CS SEC16A RRS1 MRPL17 ATP5F1B YTHDF3 PLOD3 TRIM28 ITGB6 SNRPE MRPL20 FAT1 AGR2 SNU13 GPRC5A SLC75A1 PNO1 MRPS15 RPS17 PLP2 PDIA3 TUBB6 TUFM SPATS2L MYL12B NDUFS3 EMC1 HSD17B10 MAPRE1 EIF4G3 SPCS3 IGF2R MRPL53 SEC22B HNRNPA1 SEC63 APEX1 DDX39B MRPL49 MRPL44 UBA1 PRPF8 ATP5PB P4HB CAVIN2 MSI2 RPL5 LEMD2 SSB LACTB MRPS11 SERPINH1 DUSP12 MRPS30 TMED10 TOMM40 MRPS5 MRPL14 CCT3 ITGB4 ALDH3A2 RPS8 MMP1 COXFA4L3 SF3B1 CTNNA1 CYB5R3 EIF4E HNRNPF HSPD1 DDX17 MRPL54 CCT7 LARP1 SHMT2 ATXN2L LAMP1 MRPL46 RPL35A CAPZB CANX SMN1 MRPS18B RPF2 TRMT10C DDX21 FUS PLEC RBM14 ITGAV NUFIP2 STOML2 ACSL3 SEC61A1 RPL13A HNRNPA2B1 ANXA5 TUBB3 CIRBP EIF4G1 RPL35 NAT10 CHP1 MYO5A TOLLIP ZC3H15 RPL15 PSMA7 ESRP1 PPIB LAMA5 MKRN2 EFTUD2

Column: pnas.2408114121.sd03.xlsx-4_RawData_eiF3_RPL36A-Gene_names
Genes (14): EIF3I EIF3E EIF3D EIF3A EIF3M EIF3F RPS6 EIF3K EIF3C EIF3H EIF3L EIF3G RPL19 EIF3B

Column: pnas.2408114121.sd04.xlsx-Feuil1-Gene
Genes (96): C3AR1 ACOT2 ATP2C2 ZEB1 CD93 VCAN ITGA11 CGN OCLN TRPV6 FAAH2 PIGR ST14 CLDN14 GAPDH PGK1 CDH2 TJP3 RPL36A VTCN1 SNAI1 PLA2G7 SYT11 ADAM23 SNAI2 RASSF5 PRSS8 GPC4 CDH1 TJP1 NWD2 HSP90AB1 ANOS1 VIM TGFBR3 COL6A3 JAM3 PTGIR FGFR1 LSR TWIST1 CD74 SERPING1 ADAM12 LCN2 P4HA3 CCDC102B MAN1A1 PRKD1 SHANK2 CCL28 HSH2D LAMB4 DCN SLC5A1 SPARC CX3CL1 SULF1 LMNTD1 IL6 ZEB2 HPRT1 SCGB1A1 ACTA2 PCOLCE2 VEGFC GPM6B CPNE4 PTGFR OMD COL5A3 TGFBR2 MXRA5 ADGRD1 MUC4 ADAMTS4 LAMA1 FOXC2 GJA5 WNT7A PLCD4 SLC1A3 KRT18 MUC16 COL5A2 HSP90AA1 KRT15 GABRP NTRK1 SFRP1 CNTN1 RPL19 F2RL2 CEACAM5 TGFB1 FGR
